Paper: PMC3435461
Source: Rummagene, which extracts columns of genes from supplementary tables. Genes are given as human symbols even where the study used another organism, and not in the table's order.

Column: NIHMS371530-supplement-18.xlsx-dbCoal_3_0_uncollapsed_DOWN_xls-Unnamed_1
Caption: murine T-ALL at each of the fold changes examined (p=0.004, Table 1, Supplemental Figure **6**)
Genes (174): DUSP5, SAT1, CDC25A, TESC, BCL2L11, ARG2, SMC6, OCRL, KLF7, RCAN1, BABAM1, KLHL11, MTM1, TAPBP, IPCEF1, SCN2B, CTLA4, DES, RNF17, SMPD3, JUN, ADAMTS12, KRT4, ZC3H12A, SH3GL1, DLG1, AP1B1, NR4A3, VAMP2, ETV5, CAMK1D, ING3, PPP2R2B, HPX, SUN1, BCL2L10, IP6K2, ZFAND5, HSD17B1, POLR3G, STK17B, FSCN1, FGF6, ATP2B1, SVIL, INPP5B, RANBP9, TP63, SLC1A5, MDK, PHC2, STX5, BRD3, CCDC69, JPH2, ABCA2, IFT38, RPS6KA3, BSG, IRF7, PHF21A, XBP1, MGAT5, GPA33, NPHP1, MOGAT2, STAT3, ARHGAP17, GNAI2, NDST2, KLC1, E2F5, ADIPOR1, MB, SLC38A2, HSPA9, IFT57, PCYT2, STIMATE, TLK1, EGR2, TP53, TOP1, UCP2, SNX10, PLK2, EHD4, BCL6, NCOR2, NPR3, CEBPB, DUSP2, PPIH, RNF146, FURIN, SMC4, PPM1B, SPRED2, WDR62, ARID3B, EIF4G2, SH3GL3, BTG2, WAC, GMDS, SH3BGRL, STX3, ZDHHC18, SPINK2, BRD2, N4BP1, MAB21L2, ZNF148, CPM, ARIH1, HBZ, LHPP, ZNF423, SERPINE2, LMCD1, SDC4, KLF11, TNFRSF9, TCF12, NR4A2, UBE2B, SLC6A12, DNAJB9, NR4A1, NAGLU, NR1D2, MBNL1, ENTPD4, OTUD3, PITPNC1, REL, RELB, CNN3, ALCAM, TSPAN15, APC, NOD2, HBEGF, CKAP4, KAT5, PPP1R12A, ATP6V0A1, KRAS, EGR3, SLC27A6, NCKAP1, NEUROD2, ABI1, EIF5, ZFAND6, CXCR4, SLC6A6, ITPKB, TSPAN1, SLC3A2, TMPRSS4, CEP85, SCARB1, PDCD4, AGPAT4, FOSL2, ARHGEF2, THOC2, SSR2, CREM, CBR1, ARPC5, MYC, TPH1

Column: NIHMS371530-supplement-15.xlsx-Sheet1-Unnamed_2
Caption: Table 1, Supplemental Figure 6, GSEA results at the 3-fold change cut-off listed in **Supplemental Table 3**
Genes (195): RIDA, NFIA, CBX7, SNRPD1, AUH, HCCS, AARS1, PPP1R14B, CHN1, MPST, SLC11A2, CMPK1, ETFDH, EEF1D, ADK, PSMF1, PRCP, RAD23A, SLC34A2, CTSH, GRAP2, NOL6, PSMB9, MRPS6, EEF2K, POP5, GLDC, SARS2, SLC7A3, PSMD4, PSMD10, RDH10, RPL26, GRB10, AAMP, PEPD, TFRC, MTAP, PDE6G, RPLP0, XTBD1, METTL9, VPS18, LANCL2, UGGT2, CAPN1, TMEM179B, DMGDH, MAPK14, SDHD, BUD23, SLC6A15, EGLN3, B3GLCT, HACD1, GET4, AP2S1, CTNND1, GCSH, METAP1, CLIC3, DMD, NOP16, CPOX, NDUFB7, HNF1A, PCDHA9, MAT1A, PEBP1, STAU1, RRP9, MRPS33, MGMT, DHRS7B, NAA20, SFXN4, PEMT, MRPS18A, MRPS14, COX5A, TBC1D15, MRPS24, RAC1, TEF, PAFAH1B2, CCDC25, MED11, MRPL36, MARCKS, CTPS1, NCALD, DCXR, RABL3, MRPL52, MOV10, BLOC1S5, COXFA4, HSPE1, DAP, SLC25A51, EFCAB7, HHIP, DARS1, ASNS, ECI2, MEIS1, RBM8A, HPCA, FLCN, NUB1, MRPS11, COQ5, NAA10, MAVS, HLTF, TARS1, PTPRF, HADHB, CFL1, LGALS9, STARD4, ATP5MK, TIMM8B, MTHFD1, GNS, NEDD8, P4HB, APIP, ELOVL4, NDUFAB1, WDR43, RAB32, PHKA1, APH1A, LDHB, NDUFS3, COX16, EIF4EBP3, DEPTOR, ENC1, MX1, SFXN1, ARX, BTF3, KCND3, FCER1G, RTN1, RNF130, RAPGEF4, NANS, SLC1A3, POU3F3, COL18A1, DNAJC11, MRTO4, PLOD1, PSMA5, ADD3, NR2C2AP, TRIAP1, MGST2, ETFRF1, RCC1L, SLC25A15, MTMR9, GDPD1, HSD17B10, ID1, CHMP6, TMEM129, CD82, ATF5, CNBP, AHCY, ZMPSTE24, PSD3, SDR42E1, ANXA3, TXNIP, SPRYD4, EIF6, ADI1, AGK, HOXC4, FAM162A, SRM, IL34, DACH2, CUTA, ACLY, RCL1, INSM1, MRPL11, FEZF2, CTH

Column: NIHMS371530-supplement-19.xlsx-Sheet1-Unnamed_1
Caption: with Notch status (the Notch signature) and were independent of Myc expression (Figure 3A, **Supplemental Table 7**)
Genes (168): CCDC28B, MGAT4B, CNN2, AKAP12, PDK2, DMD, SPNS3, PAK4, PRKCQ, MEIS1, BCL2, TMC2, ADGRL3, TRAF3IP2, DTX1, TPRG1, FGGY, SEPTIN7, EOMES, HIF3A, SPINT1, NT5C2, FAM43A, FA2H, RAMP2, ENC1, TRAF4, IL13RA2, RASGRP1, SULF2, PTDSS1, IL2RG, AR, SQOR, PRPH, PRLR, PLXNA1, TLR8, NR1D1, TEC, PTGS1, CCDC167, GRIP1, NAT16, DISC1, TPCN2, NCAM2, SLC6A5, SCN1B, CDK6, KCNJ3, HES5, CCNL1, FGF20, TBC1D22B, TSPAN18, KIT, HABP2, UBAP2L, SP6, GEMIN6, CRAT, PIK3R5, SLC7A10, GPR25, JAM2, MFSD8, HLA-DQA2, MSGN1, HLA-DRB1, PCYT2, HBEGF, GPR34, QDPR, ATP1B2, TRPS1, PON2, HECTD3, PROC, DNAJB13, ABCG1, NRN1, MFAP2, PTGIS, ENAH, BTK, NEDD9, CANT1, NME4, CAMK1, RORA, CEP70, BRPF1, RXRG, PRKG1, SLC6A2, AMOT, ADRB3, NME8, HES1, KYAT3, NRARP, CD99L2, CISH, ZFPM1, MYH11, GDPD1, GADD45A, SHC2, MAPK11, PIP5K1B, DACH2, GPR183, EYA2, HMGB3, MATN2, RGS21, HOXD9, FAM13B, IL34, ADRB1, RBPJL, ABO, FBP2, OSR2, MBOAT2, MS4A8, HTR1F, ATP11A, SLC38A11, SMOC2, CDC7, RHBDL2, PTGER2, DNTT, PIM2, TFRC, ANKH, RASL11B, B3GNT5, DAPL1, INSIG1, ELAVL1, CRLF1, P2RX1, SPINK2, ABTB2, RAD18, RAB11FIP1, CYTH4, B3GALT4, CDK5, INPP5D, EGR3, IL7R, SHISA8, MYC, TSC22D3, SLC12A4, FUT8, NUDT17, ATR, MAPK13, KCNK13, MALT1, BMERB1, FKBP5, NOTCH1

Column: NIHMS371530-supplement-20.xlsx-Sheet1-Unnamed_1
Caption: the three-fold change cut off, the Notch signature had 171 up-regulated genes (387 probes, **Supplemental Table 8**)
Genes (159): ADRB3, AR, CDK5, RORA, NEDD9, HES1, RBPJL, SLC12A4, DMD, DISC1, ELAVL1, ATP1B2, CAMK1, TEC, MAPK11, CCNL1, MFAP2, GADD45A, NME8, PLXNA1, FGGY, PROC, HTR1F, PRKG1, GPR183, HBEGF, INSIG1, DNTT, OSR2, EOMES, CCDC28B, GDPD1, MBOAT2, ATR, RHBDL2, BRPF1, HES5, MFSD8, BMERB1, PTGIS, MYH11, GRIP1, ABO, CYTH4, CNN2, PTGS1, GPR25, ADRB1, HLA-DRB1, JAM2, IL7R, CD99L2, ZFPM1, RXRG, RAMP2, B3GALT4, PIP5K1B, INPP5D, SCN1B, QDPR, SLC6A2, ABTB2, MGAT4B, NME4, P2RX1, EYA2, MEIS1, KIT, PON2, RAD18, IL2RG, PCYT2, HOXD9, IL13RA2, HIF3A, CDC7, MALT1, GPR34, CRAT, NAT16, NT5C2, CDK6, DAPL1, ATP11A, CANT1, KYAT3, SLC6A5, SP6, PRPH, HABP2, FBP2, TSPAN18, MAPK13, ABCG1, RASGRP1, CRLF1, TSC22D3, CISH, SULF2, NRN1, BCL2, CEP70, TPCN2, PIK3R5, PRKCQ, SMOC2, PRLR, B3GNT5, MATN2, FUT8, TRAF4, BTK, IL34, PAK4, NRARP, FA2H, UBAP2L, RAB11FIP1, PTGER2, PDK2, PTDSS1, NOTCH1, SQOR, AKAP12, DNAJB13, TPRG1, TBC1D22B, ANKH, SLC7A10, DTX1, SPINT1, SLC38A11, KCNJ3, EGR3, TRPS1, SHISA8, SPINK2, NCAM2, ENAH, MS4A8, ENC1, CCDC167, SPNS3, NUDT17, TFRC, TLR8, GEMIN6, FAM13B, PIM2, FGF20, TMC2, DACH2, FKBP5, MYC, KCNK13, FAM43A, HECTD3, TRAF3IP2, RASL11B

Column: NIHMS371530-supplement-16.xlsx-Sheet1-Unnamed_2
Caption: sets were significantly associated with murine T-ALL at each of the fold changes examined (p=0.00**4**)
Genes (45): SH3BGRL, ARPC5, DNAJC14, DUSP2, PPTC7, TMPRSS4, STAT3, UCP2, CXCR4, SPRED2, SLC6A6, REL, ZUP1, TCF12, SLC6A12, MYO18A, YPEL3, UBE2A, RANBP9, XBP1, NR4A1, VAMP2, ARHGEF2, RNF146, TNFRSF9, SLC37A2, NR1D2, SLC25A25, AP1B1, N4BP1, DLG1, ZFAND6, FGF6, APC, MGAT5, SMC4, RSPRY1, MFSD6, DNAJC5, BTG2, TAPBP, TNFRSF18, PPP1R15B, TOP1, CEP85

Column: NIHMS371530-supplement-21.xlsx-Sheet1-Unnamed_1
Caption: probes, Supplemental Table 8 and the Myc signature comprised 280 up-regulated genes (523 probes, **Supplemental Table 9**)
Genes (236): P4HB, ATP6V1C1, PEMT, OSBPL7, NEDD8, TSPAN7, HHIP, POP5, COQ5, COX16, MEX3B, PTPDC1, PFDN6, POU3F3, DDX31, TTC4, LDHB, ETFRF1, SLC7A3, ANKH, MPST, EIF6, METAP1, BMP3, PSMB9, MRPL11, EIF2S2, PYGM, SLC11A2, CDPF1, STARD4, TXNL1, NDUFAB1, KDM4A, NFIA, NANS, AAMP, NAT10, HOXC4, ACLY, GRB10, TARS1, SNRPF, SLC25A15, RCL1, B3GLCT, ABITRAM, CZIB, SFXN4, STAU1, AHCY, TMEM129, RAB32, MTAP, ELOVL4, RABL3, NCALD, NSF, CFL1, PLS1, ADI1, AARS1, MTHFD1, EIF4E2, RAB3GAP1, SPRYD4, NOP16, OARD1, MRPS24, AP3S1, PLOD1, WDR43, C12orf43, THOC6, MOV10, PBDC1, SMAD1, SLC6A15, MICOS10, DNAJC11, DACH2, MRPS14, EPHA7, MRTO4, PAFAH1B2, COXFA4, ASNS, NAA10, ATP5MK, SARS2, C1QC, DCUN1D2, PABPC1, FOXC1, LTA4H, DMGDH, COA6, LARS2, RAC1, MRPS18A, TIMM8B, GET4, SLC38A3, CCDC25, PTPRF, RBM8A, ETFDH, BUD23, DARS1, DEPTOR, PEBP1, SFXN1, GDPD1, BTF3, PEPD, HADHB, MPV17, SRM, CTH, CDH2, CMPK1, HYPK, ADK, SLC25A27, RAD23A, PRCP, TATDN1, PAFAH1B3, MRPS6, PSMA5, XTBD1, CREG2, NOL6, C12orf57, INSM1, LANCL2, ANXA3, LSR, WDR12, TMED7, METTL9, AGK, HNF1A, PLPPR3, MARCKS, AP2S1, EIF1AY, PPP1R14B, MGST2, BKGD, PDSS2, PSD3, ECI2, UQCC6, RRP9, IFI27L2, RAPGEF4, COL18A1, FAM3A, MGMT, CTPS1, NAA20, PLGRKT, AUH, SDHD, NDUFS3, BRK1, ATF5, HEATR1, ARX, EFCAB7, ANGEL1, ATP6V1B2, EGLN3, SRP14, DHX37, CHN1, P4HA2, APIP, HCCS, OTX2, CBS, SLC25A51, DTD2, PCGF6, TRIAP1, MAT1A, CBX7, COX5A, KCND3, TMEM179B, FAM162A, ST13, HIKESHI, HLTF, MRPS11, NOL10, SDR42E1, EEF1D, RDH8, ABHD17C, DHRS7B, BCL2L13, BLOC1S5, CUTA, POLR1F, CNBP, PSMB7, SLC34A2, ZMPSTE24, SNRPG, HPCA, RPL11, APH1A, VPS18, ENO1, NR2C2AP, ADO, GNS, ADD3, MRPL52, OXSR1, LSM6, ETF1, P4HA1, CPOX, DAP, NUB1, ZNF395, HSPE1, CD82, PSMD4, FCER1G, HSD17B10, TSEN2, XAF1

Column: NIHMS371530-supplement-17.xlsx-dbCoal_3_0_uncollapsed_UP_xls-Unnamed_1
Caption: B-ALL (Table 1, GSEA results at the 3-fold change cut off are shown in **Supplemental Table 5**)
Genes (183): DMD, RNF130, COXFA4, MRPS14, EEF1D, COL18A1, MARCKS, CTSH, BUD23, HACD1, NAT10, NOP16, FAM3A, SNRPD1, TARS1, APIP, UGGT2, RRP9, SDHD, DEPTOR, HYPK, RAB3GAP1, NANS, NCALD, SLC6A15, MGMT, METAP1, ADD3, AHCY, POLR1F, MAT1A, ENC1, APH1A, STAU1, DIPK1A, CAPN1, MRPS11, DCUN1D2, COX5A, ADI1, HNF1A, CHMP6, FCER1G, AGK, CLIC3, GRB10, CD82, RPL5, SARS2, BTF3, RTN1, CTH, POP5, DAP, FEZF2, WDR43, AUH, DHRS7B, PTPRF, SNRPF, PAFAH1B2, PEPD, TIMM8B, ANKH, METTL9, PLCXD1, HIGD2A, RAB32, KDM4A, RPLP0, PSD3, UPP1, TEF, MTAP, RDH8, SRM, BCL2L13, FLCN, MAPK14, ELOVL4, MRPL52, PDE6G, ACLY, AP2S1, LDHB, HSPE1, CHN1, ECI2, CMPK1, ASNS, PPP1R14B, ZMPSTE24, MRPS18A, PSMD10, TFAP2A, PSMD4, SUN1, PSMB9, LARS2, LANCL2, AARS1, TRIAP1, DCXR, HOXC4, RAD23A, RCL1, GNS, TXNIP, CBX7, PEMT, BIN2, MPST, ETFDH, MRPS33, EIF1AY, SFXN1, SLC25A15, DARS1, FBXO17, PHKA1, NDUFAB1, RBM8A, MTHFD1, RAPGEF4, P4HB, CFL1, KCND3, HCCS, NAA10, ZNF395, PRCP, AAMP, HLTF, GLDC, HADHB, GRAP, NDUFS3, EGLN3, TFRC, CTPS1, PSMF1, MRPL11, PEBP1, GRAP2, HSD17B10, ID1, INSM1, NDUFB7, NEDD8, CPOX, PSMA5, TBC1D15, CNBP, PLOD1, MGST2, TSEN2, PRG2, OSBPL7, CCDC25, XAF1, DNAJC11, EIF6, NOL6, SLC1A3, LGALS9, MX1, RIDA, POU3F3, NOL10, HPCA, SLC11A2, RAC1, ATF5, MTMR9, MEIS1, PCDHA9, CUTA, DDX31, ANXA3, CTNND1, STXBP3, PFDN6, ADK
